Paper: PMC4643834
Source: Rummagene, which extracts columns of genes from supplementary tables. Genes are given as human symbols even where the study used another organism, and not in the table's order.

Column: v1.xml-Table_1-Gene
Genes (13): GLIS2 TTC21B RPGRIP1L NPHP4 NEK8 CEP290 NPHP3 IQCB1 SDCCAG8 INVS TMEM67 NPHP1 WDR19

Column: v1.xml-Table_2-Gene
Genes (10): SDCCAG8 CEP290 NPHP3 WDR19 NPHP1 TMEM67 TTC21B GLIS2 NPHP4 INVS

Column: v1.xml-Table_3-Gene
Genes (11): NPHP4 SDCCAG8 RPGRIP1L NPHP1 IQCB1 INVS NPHP3 TMEM67 CEP290 TTC21B WDR19
